Paper: PMC13344063
Source: Rummagene, which extracts columns of genes from supplementary tables. Genes are given as human symbols even where the study used another organism, and not in the table's order.

Column: ADVS-9999-e76439-s002.docx-0-Genes; ADVS-13-e76439-s001.docx-0-Genes
Genes (5): BRCA1, PFKFB4, POLD2, RAD54L, XRCC2
